Paper: PMC13772237
Gene lists read by software from the paper's tables and supplementary files (Rummagene). Names were converted to human gene symbols, whatever the organism studied; row order is not kept.

Column: v1.xml-Table_4-Gene
Genes (28): MRE11, BARD1, STK11, CHEK2, NBN, NF1, RAD51C, MSH6, POLE, BRCA1, TP53, EPCAM, MUTYH, MLH1, PALB2, BRIP1, PMS2, RAD50, CDH1, BLM, MSH2, SLX4, CDKN2A, PTEN, BRCA2, ATM, CDH2, RAD51D
